Source: Rummagene, which extracts columns of genes from supplementary tables. Genes are given as human symbols even where the study used another organism, and not in the table's order.

Genes (25): APOA1, APOA2, APOD, APOE, APOL1, C1R, C4BPA, CLU, CNDP1, FCN2, FGA, FGB, FGG, FGL1, HPR, HRG, HSPG2, MASP1, PLG, PLTP, PON1, PROS1, SELENOP, TTR, VTN
Column: v1.xml-Table_1-Gene

Paper: PMC2930196
